Paper: PMC6581079
Gene lists read by software from the paper's tables and supplementary files (Rummagene). Names were converted to human gene symbols, whatever the organism studied; row order is not kept.

Column: jmedgenet-2018-105703supp003.xlsx-Table_S3-Human_gene; jmedgenet-2018-105703supp006.xlsx-Table_S6-Human_gene; jmedgenet-2018-105703supp012.xlsx-Table_S12-Human_gene; jmedgenet-2018-105703supp004.xlsx-Table_S4-Human_gene; jmedgenet-2018-105703supp008.xlsx-Table_S8-Human_gene; and 5 more
Genes (69): ITPR1 CACNA1A SCARB2 ELOVL5 CCDC88C PNKP RUBCN ELOVL4 SYT14 KCND3 GRID2 SETX GOSR2 ATXN7 GBA2 TDP1 ATN1 TBP SIL1 FGF14 DNMT1 DNAJC3 MARS2 PPP2R2B GRM1 EEF2 PRICKLE1 ATP8A2 TGM6 ATXN3 VAMP1 TTBK2 POLR3A APTX ANO10 MRE11 ATXN2 TDP2 POLG AFG3L2 PIK3R5 FXN TTC19 WWOX MTPAP ATP2B3 NOP56 SPG7 COQ8A STUB1 SLC9A1 SACS TPP1 UCHL1 SPTBN2 ATM SYNE1 TMEM240 PDYN BEAN1 KCNC3 TRPC3 PRKCG ATXN10 ATXN1 PCNA KIF1C FMR1 KCNJ10

Column: jmedgenet-2018-105703supp001.xls-Table_S1-Gene
Genes (340): RUBCN GCH1 BBS1 GOSR2 COG4 NDUFAF3 NDUFB9 TECPR2 OPA3 MBD5 OTC TACO1 BCKDHB B4GALNT1 ABCD1 ATXN7 ATXN2 ABCB7 ERCC3 ADGRG1 GBA1 PEX2 EDNRB PGM3 GRM1 HEPACAM MLC1 SETX FASTKD2 PRPS1 CUL4B PMP22 PDE8B NPHP1 CAMTA1 ZFYVE26 GSS COG5 TTPA PLP1 ALG6 ITPR1 FMR1 ABCC8 NDUFV1 ERCC2 RNASET2 ATP1A2 NDUFAF2 DLAT ABHD12 SLC1A3 PNKP BSCL2 SCO1 HEXB SLC9A6 RPIA MARS2 BTD SCN8A LMNB1 CSPP1 ADA2 POLG GBA2 POLR1C SIL1 TRNT1 CP MAN2B1 BCS1L STUB1 CACNA1A HCN1 GPI SUMF1 SLC6A1 ATP2B3 PGK1 ALDH5A1 CYP27A1 COQ8A SOX10 SCN1A GFAP PNPLA6 KIF1C DCX SLC16A2 TINF2 HARS1 RRM2B ANO10 DHFR ERCC8 PAX6 DARS2 AFG3L2 NDUFAF6 ATXN1 NDUFAF5 RPGRIP1L PRNP TSFM TMEM240 PRF1 ATCAY NEU1 WFS1 NDUFAF4 SYNE1 CTDP1 DLD ELOVL5 RAD50 POLR3A PDP1 NME1 PRICKLE1 GAMT MPDU1 SPART COX6B1 PSAP NKX2-1 KCTD7 NDUFA11 SDHA CWF19L1 SLC19A3 POLR3B TTR PPP2R2B VLDLR ATXN10 PDHX TMEM67 SPG11 CSTB CTC1 PCNA DBT GLB1 AUH FOXRED1 COA8 DMXL2 NDUFA2 RARS1 TMEM70 PARN MPV17 CACNB4 PTS NDUFS6 ETHE1 UROC1 CEP290 SURF1 TMEM216 FBXL4 XPA ELOVL4 ATN1 PHYH MRE11 PIK3R5 TGM6 CLN8 TPP1 PEX10 TTBK2 SNX14 SUCLG1 COX10 NDUFAF1 CEP41 KIF1A ROGDI DNMT1 TUBB PNP TTC19 ATM AAAS SLC9A1 SLC25A46 TRAPPC11 CPS1 TUBA1A MTPAP GJB1 RNF168 WWOX PEX16 PET100 DNAJC19 ASPNAT KCNA1 ASL GMPPB CHCHD10 AHI1 KCNC3 PDHA1 PMM2 NUBPL BCKDHA WDR81 FGF14 IFT140 TCN2 TDP1 SLC46A1 NDUFS7 CLN5 TPK1 PRICKLE2 UBE3A SLC39A4 PNPLA8 GRN NDUFA10 ZNF592 SLC6A19 ANOS1 SDHAF1 PDYN COQ2 VRK1 NDUFS3 APOB PLA2G6 INPP5E PEX6 SLC19A2 SPR KCNJ10 TMEM237 NDUFV2 FTL SLC17A5 AARS2 HSD17B4 CLCN2 RNF216 ABHD5 COX14 SLC2A1 NPC2 DKC1 SYT14 SACS HIBCH NDUFA1 RFT1 LRPPRC UCHL1 ATP8A2 ARSA SPG7 ATP1A3 MMADHC KCNC1 ATPAF2 MTTP ERCC4 TRPC3 PTRH2 CTSF COX20 OPHN1 MPZ CAV1 TDP2 CA8 SCARB2 TCF4 MECP2 SLC20A2 DNAJC3 SPTBN2 CCDC88C VARS2 KCND3 AMACR DPM1 PANK2 NF2 MTFMT ATXN3 NDUFS1 TH SDHD SNAP25 TBP ATXN8 SLC52A3 ITM2B VAMP1 AP1S2 CTSD FA2H PRKCG GJC2 CC2D2A UQCRQ GRID2 COX15 NDUFA12 KCNA2 NDUFS4 ADSL GJA1 NDUFA9 NPC1 HTRA1 EEF2 FXN OPA1 NDUFB3 COL18A1 MFSD8 NDUFS8 BEAN1 TUBB4A ERCC6 ASS1 ACO2 CLN6 APTX NOP56 SUOX KIF5A PPT1 DNAJC5 SFXN4 NDUFS2 SLC52A2
